Source: Rummagene, which extracts columns of genes from supplementary tables. Genes are given as human symbols even where the study used another organism, and not in the table's order.

Genes (12): ARC, CAMK2A, EEF2, EEF2K, EIF4E, GRIA1, GRIA4, GRM1, GRM5, HOMER1, HOMER2, MTOR
Column: tp201570a.nxml--Gene_pathway
Caption: downstream of each of the genes of interest in the mGluR–eEF2–AMPAR pathway (detailed in **Table 1**)  MGluR–eEf2–AMPAR pathway predicting alcohol use behavior in the DNHS and GTPDetroit Neighborhood Health Study (outcome: drinking days per month)Gene-based setsGRM1EIF4EMTORCAMK2AEEF2HOMER1GRIA1EEF2KHOMER2GRIA4GRM5ARCPathway-based setMGluR–eEf2–AMPARGrady Trauma Project (outcome: AUDIT score)mGluR–eEf2–AMPAR

Paper: PMC4490281
